Source: Rummagene, which extracts columns of genes from supplementary tables. Genes are given as human symbols even where the study used another organism, and not in the table's order.

Genes (18): ANPEP CD2 CD33 CD44 CD52 CLEC12A CXCR4 DPP4 FUT4 IL3RA IL9R KIT NCAM1 PROM1 SMPD1 SPN THY1 TNFRSF8
Column: emss-82267.nxml--CD
Caption: (Figure 2). Otherwise, CD34+/CD38− cells in ASM and MCL exhibited an almost identical phenotype (**Table 3**)  Phenotype of CD34+/CD38−stem cells in various categories of systemic mastocytosis (SM) and comparison to normal bone marrow (BM) stem cellsASMCD2CD13CD15CD25CD26CD30CD33CD43CD44CD51/CD61CD52CD56CD90CD117CD123CD129CD133CD184CD371n.c.

Genes (17): ANPEP CD2 CD33 CD44 CD52 CLEC12A CXCR4 DPP4 FUT4 IL3RA IL9R KIT NCAM1 PROM1 SPN THY1 TNFRSF8
Column: EMS82267-supplement-Supplementary_Information.docx-5-CD
Caption: The patients’ characteristics are shown in **Table S1A**

Paper: PMC6839966
